Source: Rummagene, which extracts columns of genes from supplementary tables. Genes are given as human symbols even where the study used another organism, and not in the table's order.

Genes (5): GAPDH, IL17A, PTGES, PTGES3, PTGS2
Column: ijms-25-12326.nxml-Table_1-Target_Gene

Paper: PMC11594388
